Source: Rummagene, which extracts columns of genes from supplementary tables. Genes are given as human symbols even where the study used another organism, and not in the table's order.

Genes (6): NRAS, PPIB, KRAS, SMAD4, MYC, NFKB1
Column: 41467_2025_63166_MOESM7_ESM.xlsx-Supplementary_Data_5-Target; 41467_2025_63166_MOESM10_ESM.pdf-0-Unnamed_0

Genes (7): GAPDH, PPIB, SMAD4, NRAS, KRAS, MYC, NFKB1
Column: 41467_2025_63166_MOESM8_ESM.xlsx-Supplementary_Data_6-Gene_name

Genes (5): MYC, KRAS, SMAD4, PPIB, NFKB1
Column: 41467_2025_63166_MOESM11_ESM.xlsx-Fig_S17-Fig_S17

Paper: PMC12475213
